Paper: PMC6216286
Source: Rummagene, which extracts columns of genes from supplementary tables. Genes are given as human symbols even where the study used another organism, and not in the table's order.

Column: fgene-09-00509.nxml--Gene_symbol
Genes (8): DUOX2, GNAS, NKX2-5, PAX8, TG, TPO, TSHR, TTF1
